Paper: PMC3798970
Source: Rummagene, which extracts columns of genes from supplementary tables. Genes are given as human symbols even where the study used another organism, and not in the table's order.

Column: bjc2013574a.nxml--Unnamed_0
Caption: or tumour tissue, respectively, was significant based on a categorical or ordinal trend test (**Table 1**)  Summary statistics are shown for genes with significant dose−expression relationship based on qRT−PCR measurementsGeneNormal tissueABCC3C1orf9C6orf62FGFR1OP2HEY2NDOR1STAT3UBA3Tumour tissueANKRD46CD47HNRNPH1SCELSERPINA1
Genes (13): STAT3, HNRNPH1, ABCC3, FGFR1OP2, HEY2, SUCO, UBA3, C6orf62, NDOR1, ANKRD46, SERPINA1, CD47, SCEL
